Paper: PMC7870822 (part 5 of 12)
Source: Rummagene, which extracts columns of genes from supplementary tables. Genes are given as human symbols even where the study used another organism, and not in the table's order.

Column: 41467_2021_21146_MOESM12_ESM.xlsx-Supplemental_Data_File_10-Unnamed_254
Caption: according to analyses using the hypergeometric test (Supplementary Fig. 4a and Supplementary Data Files 8–**10**)  Supplementary Data 10
Genes (22): ADAMTS5, CASP3, CAT, CFH, CR1, EDN1, FCRL3, FUT3, GALNT2, HMGA2, INSIG2, JAK2, MGMT, MSTN, OGG1, P2RX7, RFC2, RP2, TNFRSF1A, TNFSF13B, TPI1, TRPM7

Column: 41467_2021_21146_MOESM12_ESM.xlsx-Supplemental_Data_File_10-Unnamed_255
Caption: according to analyses using the hypergeometric test (Supplementary Fig. 4a and Supplementary Data Files 8–**10**)  Supplementary Data 10
Genes (22): ACVRL1, ADCY6, C2, CLSPN, CPB2, EDNRA, ERBB3, FCN1, GC, GNAS, IFITM3, KDM5C, LIG1, MYH15, OGG1, OLR1, PCSK1, PLA2G7, SERPINE1, SFPQ, TNFRSF11B, TREX1

Column: 41467_2021_21146_MOESM12_ESM.xlsx-Supplemental_Data_File_10-Unnamed_256
Caption: according to analyses using the hypergeometric test (Supplementary Fig. 4a and Supplementary Data Files 8–**10**)  Supplementary Data 10
Genes (22): ADD1, AKR1C3, CXCL1, CYP1B1, EGFR, FANCC, FGB, GALNT2, HBB, IFRD1, ITGAX, KIR2DS1, KLHL24, KLRC2, LPL, NOD2, NOTCH3, REL, SERPINA5, SOCS1, SYNJ1, THSD4

Column: 41467_2021_21146_MOESM12_ESM.xlsx-Supplemental_Data_File_10-Unnamed_257
Caption: according to analyses using the hypergeometric test (Supplementary Fig. 4a and Supplementary Data Files 8–**10**)  Supplementary Data 10
Genes (22): ADH1C, AHSG, AMACR, APP, CXCL2, DCLRE1B, DNAH5, EEIG2, EPAS1, ICOS, IL10RA, IL18RAP, ITGA2, KLRK1, NINJ2, NME8, RBBP4, SERPINB7, SETDB1, SPINK5, TGFBR2, ZFHX3

Column: 41467_2021_21146_MOESM12_ESM.xlsx-Supplemental_Data_File_10-Unnamed_258
Caption: according to analyses using the hypergeometric test (Supplementary Fig. 4a and Supplementary Data Files 8–**10**)  Supplementary Data 10
Genes (22): APOB, APOH, BCL2, COMT, CPT1B, CXCL3, CYP2B6, CYP2E1, FOXO1, HLA-E, HNRNPA1, IGFBP1, IL4R, KCNK3, NFE2L2, NLRP1, PLOD1, RTN4R, SMARCC2, SPG7, TIMELESS, UCN

Column: 41467_2021_21146_MOESM12_ESM.xlsx-Supplemental_Data_File_10-Unnamed_259
Caption: according to analyses using the hypergeometric test (Supplementary Fig. 4a and Supplementary Data Files 8–**10**)  Supplementary Data 10
Genes (22): ACTC1, ADRB2, CHEK2, CSF1R, CTLA4, CYP19A1, FGF8, FPGS, FUT1, GSK3B, IFNG, IL2, MRPL35, NFKB1, POLB, RAD50, RDX, SELE, SLC2A3, STK11, TRIB3, TRPA1

Column: 41467_2021_21146_MOESM12_ESM.xlsx-Supplemental_Data_File_10-Unnamed_260
Caption: according to analyses using the hypergeometric test (Supplementary Fig. 4a and Supplementary Data Files 8–**10**)  Supplementary Data 10
Genes (21): ADRA1A, ADRA2C, APOD, BHMT2, CCN2, CDKN2B, CHRNA4, CSF3, ETS1, GHRL, GSTA1, HDAC5, HP, KIR3DL1, NAT1, NR2F1, SH2B3, SLC15A4, STAT5A, STAT6, TFRC

Column: 41467_2021_21146_MOESM12_ESM.xlsx-Supplemental_Data_File_10-Unnamed_261
Caption: according to analyses using the hypergeometric test (Supplementary Fig. 4a and Supplementary Data Files 8–**10**)  Supplementary Data 10
Genes (21): ADRB3, ADSS1, AGT, APEX1, APOA4, CYP24A1, GJA5, GLA, INSIG1, JAK2, MICB, NAT2, PIK3CG, PPARGC1A, PSMB9, PTCH1, SOCS1, STAT4, TPH1, TRIM63, VHL

Column: 41467_2021_21146_MOESM12_ESM.xlsx-Supplemental_Data_File_10-Unnamed_262
Caption: according to analyses using the hypergeometric test (Supplementary Fig. 4a and Supplementary Data Files 8–**10**)  Supplementary Data 10
Genes (21): ALPL, CAV1, COL8A2, CYP2C9, DHODH, GCK, IKBKB, IL12A, IL13, MMP8, NOS2, NOX1, PDE8A, PLXNA3, PPP1R13L, RAD51, RUNX1, TRPM2, TRPV4, UBE2A, UTS2

Column: 41467_2021_21146_MOESM12_ESM.xlsx-Supplemental_Data_File_10-Unnamed_263
Caption: according to analyses using the hypergeometric test (Supplementary Fig. 4a and Supplementary Data Files 8–**10**)  Supplementary Data 10
Genes (20): APOA4, AR, CCL8, COL7A1, CRYAB, FUT2, GCLM, GHR, H3C14, HLA-DRA, HLA-DRB3, IL12B, IL12RB1, ILKAP, MMP1, MMP12, POLR1G, SEC16B, SLCO1B1, TNFRSF25

Column: 41467_2021_21146_MOESM12_ESM.xlsx-Supplemental_Data_File_10-Unnamed_264
Caption: according to analyses using the hypergeometric test (Supplementary Fig. 4a and Supplementary Data Files 8–**10**)  Supplementary Data 10
Genes (21): ADAMTS13, AGAP3, ALB, ANK2, ARID1A, CDK6, CFH, CHIT1, ESR2, GC, GNAS, HMGCR, IL13, IMPDH1, KCNE1, KCNJ11, KCNK1, LPA, PHB1, SLC15A4, TGFB2

Column: 41467_2021_21146_MOESM12_ESM.xlsx-Supplemental_Data_File_10-Unnamed_265
Caption: according to analyses using the hypergeometric test (Supplementary Fig. 4a and Supplementary Data Files 8–**10**)  Supplementary Data 10
Genes (21): ANKZF1, APC, AQP4, CASP1, CFTR, DICER1, FADS1, FRMD5, FUT3, GPX3, HLA-DMA, HLA-DQA1, HMOX1, IL10RB, KIR2DL2, KIR2DL4, KIR3DL1, OAS3, SFTPC, SLC7A3, TNFRSF13B

Column: 41467_2021_21146_MOESM12_ESM.xlsx-Supplemental_Data_File_10-Unnamed_266
Caption: according to analyses using the hypergeometric test (Supplementary Fig. 4a and Supplementary Data Files 8–**10**)  Supplementary Data 10
Genes (20): ACACB, APOL1, CCL1, COL7A1, CXCL10, FXN, FYN, GSTM3, GSTP1, HP, HSPA1L, IL15, IL19, IRAK1, KIR2DL3, KIR2DS1, SCARA5, SFTPD, SUCLA2, TSC2

Column: 41467_2021_21146_MOESM12_ESM.xlsx-Supplemental_Data_File_10-Unnamed_267
Caption: according to analyses using the hypergeometric test (Supplementary Fig. 4a and Supplementary Data Files 8–**10**)  Supplementary Data 10
Genes (21): AP1S2, CCL11, CD274, CXCL10, ECT2, FAS, FBXL5, GABPB1, GSTA1, GSTM1, HTR2A, IRF3, ITGA2, ITGA2B, ITGA3, KIR2DS4, RAD23B, REEP1, SPP1, WEE1, XPC

Column: 41467_2021_21146_MOESM12_ESM.xlsx-Supplemental_Data_File_10-Unnamed_268
Caption: according to analyses using the hypergeometric test (Supplementary Fig. 4a and Supplementary Data Files 8–**10**)  Supplementary Data 10
Genes (21): AHR, BAG6, CLEC7A, CLOCK, CXCR1, EPDR1, ERCC3, FCAR, FTO, GJA5, HMOX1, IGFBP3, IKBKB, IRF7, ITGB1, KIR2DL3, LCAT, MYO7A, SAMM50, STAT1, TCF7L2

Column: 41467_2021_21146_MOESM12_ESM.xlsx-Supplemental_Data_File_10-Unnamed_269
Caption: according to analyses using the hypergeometric test (Supplementary Fig. 4a and Supplementary Data Files 8–**10**)  Supplementary Data 10
Genes (21): APOC1, APOC2, APTX, CD40LG, COL1A1, CPT1A, DAAM1, ENPEP, IFNA1, IGF1, IL6ST, KIF5A, LMNA, MAP2K3, MMP2, MTRR, NRG1, TACR2, TNFRSF14, WRN, ZNF750

Column: 41467_2021_21146_MOESM12_ESM.xlsx-Supplemental_Data_File_10-Unnamed_270
Caption: according to analyses using the hypergeometric test (Supplementary Fig. 4a and Supplementary Data Files 8–**10**)  Supplementary Data 10
Genes (20): ADAM9, ALDH2, APOC1, APOH, CCDC6, CRP, DHFR, EPHX2, EZH2, GNAQ, H1-2, HIF1A, HTR2A, IGF1R, JAK1, KCNA5, KIR2DS2, LPIN1, SULT1A1, ZEB2

Column: 41467_2021_21146_MOESM12_ESM.xlsx-Supplemental_Data_File_10-Unnamed_271
Caption: according to analyses using the hypergeometric test (Supplementary Fig. 4a and Supplementary Data Files 8–**10**)  Supplementary Data 10
Genes (20): BAG6, CTF1, DHFR, F2RL2, FLT1, GGH, HLA-DQB1, HNF1A, HTR1A, IFNA2, IFNAR1, IL12B, IL12RB1, IL1RAP, LRP1, NLRP1, NME5, PLCB1, SCGB1A1, SOD3

Column: 41467_2021_21146_MOESM12_ESM.xlsx-Supplemental_Data_File_10-Unnamed_272
Caption: according to analyses using the hypergeometric test (Supplementary Fig. 4a and Supplementary Data Files 8–**10**)  Supplementary Data 10
Genes (21): ABO, ATP11A, CCNH, CD80, CEBPD, ERBB4, EZH2, GAD2, HNF4A, IKBKB, IL12RB2, IL33, LY96, MYBPH, MYOC, NDUFA6, P2RY12, PTPN11, SCN4A, SLC30A8, SYNJ1

Column: 41467_2021_21146_MOESM12_ESM.xlsx-Supplemental_Data_File_10-Unnamed_273
Caption: according to analyses using the hypergeometric test (Supplementary Fig. 4a and Supplementary Data Files 8–**10**)  Supplementary Data 10
Genes (21): ATP1A1, ATP2B3, CBLB, CD58, CDKN2B, CHAMP1, CNDP1, DLG5, EGFR, FMR1, GPX1, HSPA1A, IRF1, LEPR, MSR1, NOTCH1, REEP6, SETBP1, SLITRK1, SOD2, TGFBR1

Column: 41467_2021_21146_MOESM12_ESM.xlsx-Supplemental_Data_File_10-Unnamed_274
Caption: according to analyses using the hypergeometric test (Supplementary Fig. 4a and Supplementary Data Files 8–**10**)  Supplementary Data 10
Genes (21): ABCC4, BCAR1, CD1E, CD24, CDKN1A, CDKN2A, CLEC4M, CLOCK, F13A1, FN1, HAVCR2, HSD11B1, ID3, KIR3DL1, NFKBIE, NPAS2, OGG1, PRNP, RRM1, TGFBR2, TNFRSF21

Column: 41467_2021_21146_MOESM12_ESM.xlsx-Supplemental_Data_File_10-Unnamed_275
Caption: according to analyses using the hypergeometric test (Supplementary Fig. 4a and Supplementary Data Files 8–**10**)  Supplementary Data 10
Genes (21): ABCC1, ATP2B2, BIN1, CAT, HEXA, HMGB1, IFNA8, IL17RC, KIR2DS2, KNTC1, MAF, NCOA2, NOL3, NR1H3, OGG1, PIK3R5, STAT1, THRB, TLR1, TMEM147, WRN

Column: 41467_2021_21146_MOESM12_ESM.xlsx-Supplemental_Data_File_10-Unnamed_276
Caption: according to analyses using the hypergeometric test (Supplementary Fig. 4a and Supplementary Data Files 8–**10**)  Supplementary Data 10
Genes (21): ANK2, CHI3L1, DNASE1, DPP10, FPR2, HDAC4, HGF, HMGCR, LEPR, MBL2, MEF2A, NR1H3, NR3C1, OPA1, PDCD1, PPARG, PPP3CA, PTGS2, REN, TLE4, TNFSF13

Column: 41467_2021_21146_MOESM12_ESM.xlsx-Supplemental_Data_File_10-Unnamed_277
Caption: according to analyses using the hypergeometric test (Supplementary Fig. 4a and Supplementary Data Files 8–**10**)  Supplementary Data 10
Genes (21): ATL1, CAMKK2, CDA, CPE, FCGR3A, FTCD, HNMT, HSPA1A, JAK3, LIG3, MMP2, MTNR1B, NFKB1, OAS2, PIP4K2C, PPM1G, PYGL, RIGI, SIGMAR1, TLR5, TRIM17

Column: 41467_2021_21146_MOESM12_ESM.xlsx-Supplemental_Data_File_10-Unnamed_278
Caption: according to analyses using the hypergeometric test (Supplementary Fig. 4a and Supplementary Data Files 8–**10**)  Supplementary Data 10
Genes (21): AKR1B1, ALK, BACH2, BLTP1, CYP2J2, ENPP1, HTR2A, IKZF1, IL17F, IL6ST, MAPK13, MMP9, MTTP, PAFAH1B1, PIK3CA, RAF1, SH3BP4, SLC10A1, SYP, TAC1, TPM1

Column: 41467_2021_21146_MOESM12_ESM.xlsx-Supplemental_Data_File_10-Unnamed_279
Caption: according to analyses using the hypergeometric test (Supplementary Fig. 4a and Supplementary Data Files 8–**10**)  Supplementary Data 10
Genes (21): ABL1, ARHGEF9, ATP2C1, BCL6, CCL1, CCR3, CYP17A1, CYP1B1, EGLN1, GC, HLA-DRA, MAMDC2, MMP12, NRAS, PTGS1, RNASEL, SERPINA5, TC2N, TGFB3, TIMP1, TNFRSF1B

Column: 41467_2021_21146_MOESM12_ESM.xlsx-Supplemental_Data_File_10-Unnamed_280
Caption: according to analyses using the hypergeometric test (Supplementary Fig. 4a and Supplementary Data Files 8–**10**)  Supplementary Data 10
Genes (21): ACE, BLM, CCL4, CYP17A1, DHDH, EDNRB, HLA-DPB1, IL15, LRP5, NOTCH4, PARP1, PDGFD, PTGS2, RAG1, SOCS3, SPINK5, SRI, TREM1, TRIM21, TRPC1, TRUB2

Column: 41467_2021_21146_MOESM12_ESM.xlsx-Supplemental_Data_File_10-Unnamed_281
Caption: according to analyses using the hypergeometric test (Supplementary Fig. 4a and Supplementary Data Files 8–**10**)  Supplementary Data 10
Genes (21): AKT2, CCL14, CMA1, CTSG, DCX, EGFR, GNAS, HBB, HIF1A, IL22, ITGB3, MAPK7, MMP1, RAG2, SEMA5B, SH2B1, SREBF2, STAT1, TRAF6, TRPC5, TSPAN18

Column: 41467_2021_21146_MOESM12_ESM.xlsx-Supplemental_Data_File_10-Unnamed_282
Caption: according to analyses using the hypergeometric test (Supplementary Fig. 4a and Supplementary Data Files 8–**10**)  Supplementary Data 10
Genes (21): ALB, ASXL1, BLM, CCDC85C, CCL17, CD86, CIITA, CXCR4, FABP1, GBP1, GP1BA, LHCGR, MICA, MTCH2, PER1, PLTP, PRDX4, STAT3, TNFRSF11A, TUBA3C, VCAM1

Column: 41467_2021_21146_MOESM12_ESM.xlsx-Supplemental_Data_File_10-Unnamed_283
Caption: according to analyses using the hypergeometric test (Supplementary Fig. 4a and Supplementary Data Files 8–**10**)  Supplementary Data 10
Genes (21): AKR1B1, ALDH1B1, CCL18, CXCR4, DDAH2, DHFR, F13A1, F13B, IL17RA, IRF9, KRT20, LTBP4, NR1I2, PRKAA1, PRRT2, SELE, TNFSF13, TREM2, UCP2, VIM, WDR45

Column: 41467_2021_21146_MOESM12_ESM.xlsx-Supplemental_Data_File_10-Unnamed_284
Caption: according to analyses using the hypergeometric test (Supplementary Fig. 4a and Supplementary Data Files 8–**10**)  Supplementary Data 10
Genes (21): ACTN3, AHCY, APC, ATP2B1, BDKRB2, CLCN3, COL1A1, CYP2J2, EDN1, F8, FABP1, FABP2, FSHR, IRF1, PLEKHA5, PPP1R3B, SIRT1, SLC19A1, TNPO3, UCP3, VKORC1

Column: 41467_2021_21146_MOESM12_ESM.xlsx-Supplemental_Data_File_10-Unnamed_285
Caption: according to analyses using the hypergeometric test (Supplementary Fig. 4a and Supplementary Data Files 8–**10**)  Supplementary Data 10
Genes (21): AQP1, ATR, CCL5, CCR2, CELSR2, CLCN5, COX8A, CRH, CYP11B2, DENND11, FANCC, FCGR3A, FLG, FLT1, MAGEA6, NF2, PECAM1, PPP1R14C, RXRA, SHBG, VCAM1

Column: 41467_2021_21146_MOESM12_ESM.xlsx-Supplemental_Data_File_10-Unnamed_286
Caption: according to analyses using the hypergeometric test (Supplementary Fig. 4a and Supplementary Data Files 8–**10**)  Supplementary Data 10
Genes (21): CAD, CASP10, CDKN2A, CRHR2, DRD2, DSCC1, EPCAM, FBXW7, FGA, GCG, HRH4, MAT1A, MEFV, NOS1AP, PTK2B, SREBF2, TLR10, TPM1, TPP1, UGT1A7, XRCC4

Column: 41467_2021_21146_MOESM12_ESM.xlsx-Supplemental_Data_File_10-Unnamed_287
Caption: according to analyses using the hypergeometric test (Supplementary Fig. 4a and Supplementary Data Files 8–**10**)  Supplementary Data 10
Genes (20): ADORA2A, ADRB1, AHSG, CALM1, CBL, CD81, DUSP1, FCAR, FLT1, GNAO1, IL21, LEP, NR1I2, NR2E3, PHACTR1, PPARG, PRM1, RGS2, SELP, TNXB

Column: 41467_2021_21146_MOESM12_ESM.xlsx-Supplemental_Data_File_10-Unnamed_288
Caption: according to analyses using the hypergeometric test (Supplementary Fig. 4a and Supplementary Data Files 8–**10**)  Supplementary Data 10
Genes (20): BCOR, CHUK, CRLF2, FOXO3, HNF4A, HTR2A, IL1R1, JAZF1, KIR2DL2, NAT2, NF2, NFKBIL1, PHF3, PTEN, ROS1, RUNX1, SPINK1, TGFBR1, TGFBR3, UTS2R

Column: 41467_2021_21146_MOESM12_ESM.xlsx-Supplemental_Data_File_10-Unnamed_289
Caption: according to analyses using the hypergeometric test (Supplementary Fig. 4a and Supplementary Data Files 8–**10**)  Supplementary Data 10
Genes (20): ABCC1, ANK2, ANKRD55, BDNF, C9orf72, CBL, CD40, CSMD1, DPYSL4, EMILIN1, FGF8, FOXP3, GIMAP1, HTR2C, MUC1, NR1H3, POMC, PRF1, SRC, XAB2

Column: 41467_2021_21146_MOESM12_ESM.xlsx-Supplemental_Data_File_10-Unnamed_290
Caption: according to analyses using the hypergeometric test (Supplementary Fig. 4a and Supplementary Data Files 8–**10**)  Supplementary Data 10
Genes (20): ACADM, AHRR, ARID5B, C1GALT1, CD40LG, CHUK, IL18R1, IRF4, LRP5, NAT2, NCF2, PARVB, PLA2R1, RASGRP3, SCARB1, SCNN1B, SLC6A4, THADA, TIA1, VAMP8

Column: 41467_2021_21146_MOESM12_ESM.xlsx-Supplemental_Data_File_10-Unnamed_291
Caption: according to analyses using the hypergeometric test (Supplementary Fig. 4a and Supplementary Data Files 8–**10**)  Supplementary Data 10
Genes (20): ACE2, ACP1, ACVR1, APOE, C3, CCL22, CD14, CD4, CD86, CNR1, CYP1B1, HABP2, HIF1A, HLA-DQA1, IGF1, IL1RAP, IRF1, KIAA0040, KLHL1, NR1I2

Column: 41467_2021_21146_MOESM12_ESM.xlsx-Supplemental_Data_File_10-Unnamed_292
Caption: according to analyses using the hypergeometric test (Supplementary Fig. 4a and Supplementary Data Files 8–**10**)  Supplementary Data 10
Genes (20): AP3B1, ARF1, ATXN3, CD80, CDK19, COMT, CX3CR1, GJB2, HBB, HLA-DPA1, IGF2R, IL1R2, KIR2DS2, MICA, MMP7, NRXN1, PSRC1, SELENOS, SELL, TNFRSF4

Column: 41467_2021_21146_MOESM12_ESM.xlsx-Supplemental_Data_File_10-Unnamed_293
Caption: according to analyses using the hypergeometric test (Supplementary Fig. 4a and Supplementary Data Files 8–**10**)  Supplementary Data 10
Genes (20): ABCG2, CD276, CRHR2, CXCR4, ERCC5, HCK, HP, IFNGR1, IGFBP3, IL23R, KIF1B, KL, KRAS, MED12, NOTCH3, OGG1, SELP, SLC1A4, THBS4, TREX1

Column: 41467_2021_21146_MOESM12_ESM.xlsx-Supplemental_Data_File_10-Unnamed_294
Caption: according to analyses using the hypergeometric test (Supplementary Fig. 4a and Supplementary Data Files 8–**10**)  Supplementary Data 10
Genes (20): ADAMTS1, ALOX5AP, CFH, CR1, ERCC1, GNPDA2, IL12RB1, IL1R1, KIF1B, NAT1, OPHN1, P4HA2, RUNX3, RXRA, SCGB1A1, SLC2A1, TYMS, UGT2B7, VKORC1, XRCC4

Column: 41467_2021_21146_MOESM12_ESM.xlsx-Supplemental_Data_File_10-Unnamed_295
Caption: according to analyses using the hypergeometric test (Supplementary Fig. 4a and Supplementary Data Files 8–**10**)  Supplementary Data 10
Genes (20): ABCG1, AIF1, ATG7, BNIP3, CAD, CD2, CD209, GSTT2B, IL33, IL38, JPH3, RASSF3, ROS1, SERPINA3, SLC6A3, SPG21, STAT2, TNFRSF14, TNFRSF1A, XPA

Column: 41467_2021_21146_MOESM12_ESM.xlsx-Supplemental_Data_File_10-Unnamed_296
Caption: according to analyses using the hypergeometric test (Supplementary Fig. 4a and Supplementary Data Files 8–**10**)  Supplementary Data 10
Genes (20): ADIPOQ, ARHGEF10, ARID1A, C4BPA, COL4A1, FAT1, GP1BA, GUCY2D, HIF1A, IFIH1, KAT6B, MADD, PDCD1, PDGFD, PML, SOD2, TG, THBD, TNFRSF18, TRAF3IP2

Column: 41467_2021_21146_MOESM12_ESM.xlsx-Supplemental_Data_File_10-Unnamed_297
Caption: according to analyses using the hypergeometric test (Supplementary Fig. 4a and Supplementary Data Files 8–**10**)  Supplementary Data 10
Genes (20): ACP1, ADAM33, AKR1B1, DDX39B, ERCC5, FGD6, HLA-E, IKBKE, IL16, ITFG1, ITGA2, MMP7, NPHS2, PEX10, PGR, SH2B3, SOCS3, SPHK1, THPO, UCP2

Column: 41467_2021_21146_MOESM12_ESM.xlsx-Supplemental_Data_File_10-Unnamed_298
Caption: according to analyses using the hypergeometric test (Supplementary Fig. 4a and Supplementary Data Files 8–**10**)  Supplementary Data 10
Genes (20): ABCC4, ALOX5, APOL1, CASP1, CFH, GHRHR, HSPA1A, KIR2DS3, NOD1, PNKP, PNPLA3, PTGER3, PTH, TGFBR3, TIMP2, TNFSF15, TOMM34, TP53BP1, TYK2, VIP

Column: 41467_2021_21146_MOESM12_ESM.xlsx-Supplemental_Data_File_10-Unnamed_299
Caption: according to analyses using the hypergeometric test (Supplementary Fig. 4a and Supplementary Data Files 8–**10**)  Supplementary Data 10
Genes (20): ACTN4, APEX2, BUD13, CBS, CCN4, CD226, EFHC2, EVI5, HP, JAZF1, KIR2DS1, KIR3DL2, LMAN1, MTHFD1, PSME2, SAA1, SIN3A, TNFRSF11B, TNFRSF1A, TRAF2

Column: 41467_2021_21146_MOESM12_ESM.xlsx-Supplemental_Data_File_10-Unnamed_300
Caption: according to analyses using the hypergeometric test (Supplementary Fig. 4a and Supplementary Data Files 8–**10**)  Supplementary Data 10
Genes (20): ABCG2, AKR1A1, BTK, CCND1, DPP4, DRD2, HPS1, IKZF3, LTB, NFKBIL1, NPRL3, ORMDL3, PCK1, PDGFRB, PHLPP1, RUNX2, SAA2, SCN9A, STK11, TLR10

Column: 41467_2021_21146_MOESM12_ESM.xlsx-Supplemental_Data_File_10-Unnamed_301
Caption: according to analyses using the hypergeometric test (Supplementary Fig. 4a and Supplementary Data Files 8–**10**)  Supplementary Data 10
Genes (20): ADD1, APOA1, APOL1, CD36, CYP1A1, DAP3, HLA-G, HMOX1, HSPA1A, IL5, KIR2DS3, KL, NKX2-5, PARK7, PLTP, PSMB9, PTGS2, RGS7, TLR5, TNFSF10

Column: 41467_2021_21146_MOESM12_ESM.xlsx-Supplemental_Data_File_10-Unnamed_302
Caption: according to analyses using the hypergeometric test (Supplementary Fig. 4a and Supplementary Data Files 8–**10**)  Supplementary Data 10
Genes (20): ANKRD50, BDKRB2, C5, CDK6, CFTR, CHRNB4, GPR37, HSPA1L, IL16, IL2RA, JAK3, KIR3DL2, NDFIP1, NOS1AP, PER2, PTGES, SELP, SLC4A1, TLR9, TNFSF14

Column: 41467_2021_21146_MOESM12_ESM.xlsx-Supplemental_Data_File_10-Unnamed_303
Caption: according to analyses using the hypergeometric test (Supplementary Fig. 4a and Supplementary Data Files 8–**10**)  Supplementary Data 10
Genes (20): BCL2, CBS, CCL26, CD36, GC, GPX7, HLA-DQB2, HLA-E, IGF1, IMPACT, MC2R, PLA2G2A, PSMD3, PTGER2, SCNN1A, SETDB2, SLC25A35, STAT1, TBX5, ZNF440

Column: 41467_2021_21146_MOESM12_ESM.xlsx-Supplemental_Data_File_10-Unnamed_304
Caption: according to analyses using the hypergeometric test (Supplementary Fig. 4a and Supplementary Data Files 8–**10**)  Supplementary Data 10
Genes (20): ACE2, CAMP, CCL8, CRP, DHRS2, FPGS, HLA-DMA, HLA-DQA2, HTR2C, IFNGR2, ITPRID2, KIR3DS1, MC4R, MSR1, MTTP, MYBPC3, NEUROD1, TIMP3, TNFRSF10D, UGT1A7

Column: 41467_2021_21146_MOESM12_ESM.xlsx-Supplemental_Data_File_10-Unnamed_305
Caption: according to analyses using the hypergeometric test (Supplementary Fig. 4a and Supplementary Data Files 8–**10**)  Supplementary Data 10
Genes (20): C3, CASP7, CAT, CCR7, CRY2, EGR2, FTO, HLA-DOA, HTRA1, IKBKB, IL12RB2, MVP, NFKBIL1, NOS1, NOS1AP, PIK3CA, PLCE1, RTEL1, SLC6A4, UCP3

Column: 41467_2021_21146_MOESM12_ESM.xlsx-Supplemental_Data_File_10-Unnamed_306
Caption: according to analyses using the hypergeometric test (Supplementary Fig. 4a and Supplementary Data Files 8–**10**)  Supplementary Data 10
Genes (19): AKR1C1, BMAL1, CRH, DBP, ETV6, GRM1, GTF2I, IGF1R, IL1R2, IL7R, MYOZ2, NFE2L2, NPPB, PLAU, SCGB1A1, SLC16A9, SLC22A4, TNKS, TUBB1

Column: 41467_2021_21146_MOESM12_ESM.xlsx-Supplemental_Data_File_10-Unnamed_307
Caption: according to analyses using the hypergeometric test (Supplementary Fig. 4a and Supplementary Data Files 8–**10**)  Supplementary Data 10
Genes (20): ATP2B1, BHMT, CFHR5, CTF1, CYBA, DAZ1, EDN1, HLA-DMA, HSPA1L, ICOS, IL12RB2, IL23A, MTOR, NID2, PDGFRA, PIP, PTPRN, TBX21, TNFRSF1B, TRPC6

Column: 41467_2021_21146_MOESM12_ESM.xlsx-Supplemental_Data_File_10-Unnamed_308
Caption: according to analyses using the hypergeometric test (Supplementary Fig. 4a and Supplementary Data Files 8–**10**)  Supplementary Data 10
Genes (20): ABCG8, ATRN, CASP1, CDKL4, CRHR2, CRX, CXCL10, ESR1, GATA3, GRIA4, HSPA5, LEP, MECOM, MICA, NCF4, RRP9, SOCS3, TNS1, UCP1, VCAM1

Column: 41467_2021_21146_MOESM12_ESM.xlsx-Supplemental_Data_File_10-Unnamed_309
Caption: according to analyses using the hypergeometric test (Supplementary Fig. 4a and Supplementary Data Files 8–**10**)  Supplementary Data 10
Genes (19): ATG5, ATR, CHRNA4, CLEC5A, CYBB, GLB1L, HLA-DRB5, HTR2A, IL19, IRAK3, LGALS2, LILRA3, LTA, MTHFD1, NEUROG3, TLR10, TOP2A, TP53, XRCC1

Column: 41467_2021_21146_MOESM12_ESM.xlsx-Supplemental_Data_File_10-Unnamed_310
Caption: according to analyses using the hypergeometric test (Supplementary Fig. 4a and Supplementary Data Files 8–**10**)  Supplementary Data 10
Genes (20): ACAT2, APOB, BRCA1, C5AR1, CCR1, CD24, CHUK, FUT3, HMOX1, KCNJ6, LCN2, MC1R, MECOM, MSR1, PRKCQ, SLC7A5, SOD1, STING1, TNFRSF1B, VTN

Column: 41467_2021_21146_MOESM12_ESM.xlsx-Supplemental_Data_File_10-Unnamed_311
Caption: according to analyses using the hypergeometric test (Supplementary Fig. 4a and Supplementary Data Files 8–**10**)  Supplementary Data 10
Genes (20): ABCA1, ANGPT1, ARSA, CCL5, CDKN1A, CDKN2C, CXCL14, IFNA17, IL18R1, KIR2DL1, KNG1, MSRB3, MYH10, NR4A3, RSPO2, RUNX3, TNFRSF11B, TP63, TRAF6, WT1

Column: 41467_2021_21146_MOESM12_ESM.xlsx-Supplemental_Data_File_10-Unnamed_312
Caption: according to analyses using the hypergeometric test (Supplementary Fig. 4a and Supplementary Data Files 8–**10**)  Supplementary Data 10
Genes (20): ACVR1B, APOL1, BMP4, C3AR1, CCHCR1, CD8A, CHD4, CYP2C18, FLVCR1, HPS3, IFNAR1, IL38, MYH11, NDUFB3, OLR1, SERPINA3, SIRT2, SMAD3, TCF7L2, UGT2B7

Column: 41467_2021_21146_MOESM12_ESM.xlsx-Supplemental_Data_File_10-Unnamed_313
Caption: according to analyses using the hypergeometric test (Supplementary Fig. 4a and Supplementary Data Files 8–**10**)  Supplementary Data 10
Genes (19): ADORA2A, CD24, COL3A1, CSH1, IFNAR2, KIR2DS2, MEF2C, NFE2L2, NPY, NRBP1, PRCP, RAD54L, S100A7, SLC12A3, SOD1, TBXA2R, TLR2, VCAM1, XPA

Column: 41467_2021_21146_MOESM12_ESM.xlsx-Supplemental_Data_File_10-Unnamed_314
Caption: according to analyses using the hypergeometric test (Supplementary Fig. 4a and Supplementary Data Files 8–**10**)  Supplementary Data 10
Genes (20): ACADM, AK3, CASP8, COL4A3, CTBP2, HBB, IGF2BP2, IL17F, IL22, KCNE2, MEFV, MMP2, NFKBIE, NPY, TERT, TLR2, TNFRSF10C, TNFSF4, TTC39B, ULK4

Column: 41467_2021_21146_MOESM12_ESM.xlsx-Supplemental_Data_File_10-Unnamed_315
Caption: according to analyses using the hypergeometric test (Supplementary Fig. 4a and Supplementary Data Files 8–**10**)  Supplementary Data 10
Genes (20): ABCC2, ALDH2, APOC1, ATP7B, CDKAL1, DNMT3A, IFNGR1, ITGA2B, KLF12, LTF, MEF2A, MMP3, NFKBIB, PRF1, SERPINA3, SLC22A11, SPP1, SRI, TNFRSF10B, TNFRSF4

Column: 41467_2021_21146_MOESM12_ESM.xlsx-Supplemental_Data_File_10-Unnamed_316
Caption: according to analyses using the hypergeometric test (Supplementary Fig. 4a and Supplementary Data Files 8–**10**)  Supplementary Data 10
Genes (20): ANTXR2, APOD, CHUK, COL11A2, FH, GRIN2B, HMGB1, HSPA1L, IFI27, ITGAL, LTB, MMP2, NCF2, PLAUR, PPARG, SERPINA1, SREBF2, TNFRSF10A, UGT1A9, VRK2

Column: 41467_2021_21146_MOESM12_ESM.xlsx-Supplemental_Data_File_10-Unnamed_317
Caption: according to analyses using the hypergeometric test (Supplementary Fig. 4a and Supplementary Data Files 8–**10**)  Supplementary Data 10
Genes (20): AFF3, ATP2C1, BRCA2, C3, COL12A1, CXCL2, CYP3A4, ERAP1, FAIM2, IFIT1, IL17F, ITGAX, LRP5, MYO9B, NGF, PGR, PTEN, SOD3, TNFRSF14, TXN2

Column: 41467_2021_21146_MOESM12_ESM.xlsx-Supplemental_Data_File_10-Unnamed_318
Caption: according to analyses using the hypergeometric test (Supplementary Fig. 4a and Supplementary Data Files 8–**10**)  Supplementary Data 10
Genes (20): ACE2, AXL, DDX6, EGFR, GEM, HLA-F, HSD17B2, IFNA1, ITGB2, LRP2, NAMPT, NCF2, NGFR, POMC, PON2, SAA1, STAT3, TCF7L2, TNFSF10, UPF3B

Column: 41467_2021_21146_MOESM12_ESM.xlsx-Supplemental_Data_File_10-Unnamed_319
Caption: according to analyses using the hypergeometric test (Supplementary Fig. 4a and Supplementary Data Files 8–**10**)  Supplementary Data 10
Genes (20): B3GALT4, BCL2L11, C1QB, CD40LG, CYP19A1, GCLM, IFNA10, IL9, ITPR3, KIR3DS1, LBP, NPPA, PLA2G2A, PRKD1, RENBP, SLC22A4, SNAP25, STAT4, TNFSF9, TRIB1

Column: 41467_2021_21146_MOESM12_ESM.xlsx-Supplemental_Data_File_10-Unnamed_320
Caption: according to analyses using the hypergeometric test (Supplementary Fig. 4a and Supplementary Data Files 8–**10**)  Supplementary Data 10
Genes (20): ATP2A2, AXIN2, BACE2, C1QC, CX3CL1, DEFB104A, EPHX1, GTF2H3, IL9, KDR, KIR2DL1, LLGL2, LPIN1, MMP16, RIPK1, SFRP4, SULT1A2, TCF4, THADA, XRCC1

Column: 41467_2021_21146_MOESM12_ESM.xlsx-Supplemental_Data_File_10-Unnamed_321
Caption: according to analyses using the hypergeometric test (Supplementary Fig. 4a and Supplementary Data Files 8–**10**)  Supplementary Data 10
Genes (20): APOA2, ATF4, BCL6, BMP4, CBLB, CCL4, DHCR7, ERBB3, HBB, HSPA1L, IFNGR2, IL27, KIR2DL1, KIR2DL3, MAPK14, MTNR1B, PDCD1, SDHC, STRN, UBE2A

Column: 41467_2021_21146_MOESM12_ESM.xlsx-Supplemental_Data_File_10-Unnamed_322
Caption: according to analyses using the hypergeometric test (Supplementary Fig. 4a and Supplementary Data Files 8–**10**)  Supplementary Data 10
Genes (20): ABAT, AMPD1, BGN, CFH, CR2, CSK, EDN1, ERCC5, GCK, IFNA1, KIR2DS5, OGG1, P2RY12, PDGFRA, SDC1, SOD1, SULT1A1, TRADD, TSC1, WNT7B

Column: 41467_2021_21146_MOESM12_ESM.xlsx-Supplemental_Data_File_10-Unnamed_323
Caption: according to analyses using the hypergeometric test (Supplementary Fig. 4a and Supplementary Data Files 8–**10**)  Supplementary Data 10
Genes (20): ADAM17, ATN1, BNIP3L, CD44, CFLAR, COLEC12, CPT1A, FXN, HMGCR, IFNB1, IL10RB, IL16, IL2RB, INSIG2, MAPT, NOD2, PNP, SFTPC, SLC22A5, TLR4

Column: 41467_2021_21146_MOESM12_ESM.xlsx-Supplemental_Data_File_10-Unnamed_324
Caption: according to analyses using the hypergeometric test (Supplementary Fig. 4a and Supplementary Data Files 8–**10**)  Supplementary Data 10
Genes (20): BRCA1, CASK, CILP2, CXCR2, DSC2, FADD, GDF5, GSKIP, IGF2, IL22, KARS1, MYD88, NNMT, P2RX7, PTGER2, SGK1, SOCS1, TGFB2, TICAM1, ZBP1

Column: 41467_2021_21146_MOESM12_ESM.xlsx-Supplemental_Data_File_10-Unnamed_325
Caption: according to analyses using the hypergeometric test (Supplementary Fig. 4a and Supplementary Data Files 8–**10**)  Supplementary Data 10
Genes (20): CCL8, CCNG2, CHM, CST3, FABP4, FCGR2A, GSS, HRNR, IRF1, LIPC, MPDZ, MTNR1B, NFKBIA, PSMA6, PTGER4, SLC22A1, SLC4A1, SRSF2, STAT1, ULK1
